Source: Rummagene, which extracts columns of genes from supplementary tables. Genes are given as human symbols even where the study used another organism, and not in the table's order.

Genes (1568): PALS2 ITGB1 SF3B5 AIFM2 RAP1A CTSC PGLYRP2 ARFIP2 MRPL48 LETM1 C1QC CARD9 F2 CHMP6 AARS1 PML PSMD8 POF1B PGRMC1 NDUFS6 GLS SUCLG2 SLC1A3 SSR3 EIF2AK2 L2HGDH TPP2 NAMPT ELOB CD276 YKT6 GCAT GFAP LRG1 PRSS3 SGPL1 MARS1 TRMT61B MAGT1 G3BP2 RER1 F12 TMED4 BCAM COX5B HNRNPH1 PRPF31 FXR2 OCIAD2 VMP1 DHX9 VCL GOSR1 NUP35 ISOC2 NDUFA9 SPTLC1 SNX8 IMMT TRIM27 RRAS2 MRC2 ASNS SHBG AHNAK ARHGAP12 UTS2 HNRNPA2B1 CHERP ATP5F1B FASN COPB2 MRPL37 DERL2 NOP58 BCL2L13 C8B ATP5MG ATP2B1 ABCD3 EXTL3 ERP29 SARNP NTPCR NDUFB1 CD5L BZW2 SHROOM3 RTRAF EMC1 GJA1 ABCF1 PRP4K NDUFB5 PRPF8 RAB34 VIM MIA3 KPNA4 TRIM29 RBM39 PPOX MRPL18 TIMM50 SNRPC NUP93 PKM RPL23A SRSF3 OXCT1 NUP54 ETFA TRIM4 SYNCRIP RPA1 NME1 RCC2 RPS2 VPS35 MTCH2 CYB5A RADIL XRCC5 ERLEC1 ERP44 ABCE1 CCT8 MRPL39 NUP205 BDH1 ARL1 PFKL DLAT BSCL2 MRPL3 CYC1 TOMM20 RPL38 OS9 SDR39U1 EFTUD2 MCU MRPS21 CCAR2 EEF1D PLIN2 TKT AK1 RPN2 CCT6A RPS12 TUBB6 TMED9 OCIAD1 RPS5 TRIM28 SRP19 OPA1 COX20 RAB35 CCDC47 SFXN3 SLC30A7 LRP4 GDAP1 HSPB1 EWSR1 MRPS25 STEAP3 RRAS PFKP PDIA3 EEF2 PLIN3 USP10 RPS14 NDUFB4 GNA11 HSP90AB1 AIMP1 PEX3 GSTK1 CTBP1 PTGDS DHCR7 SPECC1 SKP1 PSMD4 SLC3A2 NUP85 ATRN TMED1 RPL29 GET3 CHTOP RPL11 VTN ABCF2 STRAP RPS11 MRPL15 RPL37A APP VPS13A AGK VDAC1 TRMT112 PSMC3 MDH2 AUP1 DAP3 ECH1 TOMM40 RAB2A SRSF6 NDUFA10 NAT10 MCCC1 CTNNB1 BUB3 PDIA4 DPY19L3 ASXL1 TMEM41B DCBLD2 RSRC2 C11orf98 RAB8A RPL15 APOA2 MROH2A NUP62 NAP1L1 MRPS28 RUVBL2 LDHB COX6A1 MTMR7 RPL3 APOE NDUFA1 PIGU PSMD5 COX6C SV2A TMSB10 LUC7L2 MRPS26 FADS2 RPL28 VSNL1 SRRT UEVLD HP LMAN1 NDUFAF4 TF NCEH1 EIF3I CLPTM1L MMUT ERLIN2 MCM3 RPS3 SLC25A12 GPLD1 CFH FCN3 TPR RAB21 S100A10 TPP1 MTDH MSI1 ATAD3A YWHAB COX7A2 HSPA8 IDH3B NDUFB11 HNRNPU SNRNP200 KIF5B MRPL57 IGF2BP3 ACADVL TTYH3 RPA2 RPS8 UBE2J1 FUS PCBP1 CYP51A1 ATP1A1 ERAP1 COPG2 TRABD ALDH3A2 AFG3L2 COXFA4 TTR RAB32 EFCAB3 EBP STRA6 EEF1B2 CTBP2 ALG1 SRRM1 ARG1 LAMTOR1 HNRNPA3 MYL6 POLDIP3 AGT PFKM INPP5K MYOF SEC22B FSHR ACTRT3 TRA2B OSGEPL1 CTPS1 SCARB2 NBAS CLPP ERGIC1 SF3B2 OAT MYH9 UQCRQ ACOT7 EIF6 MICOS13 RPL13 RACK1 SGTA MCM7 ATL3 PRKCSH HSBP1 ARHGEF10 SEC61B C1QB NQO1 UMPS STAU1 CBX5 RHOC TARDBP CYBC1 PIGR ECHDC1 H1-5 MTG1 CLINT1 LAMC3 PARK7 NUP160 UBQLN1 SRSF11 NDUFA11 ALDH1L2 GGCT NINJ1 NSDHL CBX1 YBX3 EDEM3 SRRM2 NDUFB8 NDUFA6 TMT1A H4C1 STAT1 RBM14 CANX FLNC NUFIP2 CALML5 NDUFS7 ALG11 HINT2 SEL1L BTF3 RPL23 TMEM43 ATP6V1E2 SKIC2 FAM3C GCDH CD99 ODR4 ALG2 PC IQGAP1 ABHD16A UQCC2 COPB1 TIMCC FGA MKKS CCDC9B RPL14 VMA22 ELMOD2 BNIP1 ZW10 TMED5 GANAB TMEM11 RPL6 A2M NAPA PTBP1 KNG1 NDUFV1 RANGAP1 MRPS35 CD44 KATNAL2 ARF4 CDK1 CCAR1 HYOU1 GOLM1 IPO5 DSC1 MAVS PSME3 PKP1 TOR1AIP1 LRRC59 VDAC3 RAN APOB REG3A EMC8 SDHB LRPPRC NOLC1 ECHS1 HNRNPDL KPNB1 LSS PDHB HSPH1 TMEM123 CDK6 PRKRA AGPAT1 NDUFV2 IARS2 SRSF5 RAB12 EMC4 COA3 EEF1G PLEC TOR4A PELO ACAD8 A1BG COQ6 RAB5C SRP9 HSD17B12 ATP6V1B2 TECR TPD52L2 SLC25A5 RPS7 LNPK NDUFA12 RNPS1 RAB29 TECPR2 ACTR1B IARS1 PSMC6 SLC25A24 FSCN1 YIPF3 SPATS2L YTHDF2 ESYT1 SNRPD3 TRAP1 ESYT2 ANO2 RPL9 CAVIN1 FETUB DCTN2 FUNDC2 ARL8B DES RPL35 GNG10 SLC4A7 MRPS6 AP2S1 U2AF2 ECPAS RPL18A MRPS27 DDX1 ATP5MK SFXN1 RPL19 ATP1B3 SND1 S100A11 UCHL1 HACD3 TXNDC5 SF3B3 CAPNS1 ZNF207 RALB RANBP2 APOA1 CFB YWHAG CALR MRPL38 CSRP2 SCLT1 IGF2R FIS1 HNRNPAB TGM3 LIMCH1 RBM25 SRP54 AMBP SYNE2 GPX1 AGPS SUGT1 EMC2 ACADM FAM162A PRRC1 NRN1L FUBP3 TMEM205 TUBB GOLGA2 RYR2 GCN1 PSME1 PNPLA6 EMD ZNF766 CRELD1 TOR1B PLA2G4C SNRPF SSR4 RPL35A TIMM44 PPP1R17 HAL RTN1 IPO4 ACTN4 PPIA RPL7A HSPA13 EIF3J ALDH1B1 ACSL3 LARS2 LGALS1 GALE ERLIN1 DNAJC3 SSR1 C1RL RBBP4 LGALS3 UFD1 SNRPB2 RAB7A RCN2 SCCPDH U2SURP FGD6 PRPF38B NCBP1 PMPCB MRPL58 COMT NDUFS1 DDX5 LRP1 PGRMC2 DNAJC13 IGF2BP2 RFT1 CLIP1 SEPTIN2 ITIH1 GGH APOL2 MRPL12 MRPS23 TMEM263 ACADSB STT3B ADAR MRPL46 SNRNP40 MRPL1 XRCC6 IDH1 EIF2S1 CMPK1 YBX1 TUBB3 XAB2 HPX EIF4G2 ATP5ME ITPR1 SEH1L TGOLN2 RAB5A NPM1 NIPSNAP2 PTGES2 RAB27A NDUFB6 CLPB RPL36 MFN2 RPL18 HSPE1 SRPRB RPL10 LAMTOR3 PTCD3 HMGB1 RPS17 NT5E HNRNPR RAB14 TM9SF4 RPL8 NUP155 EARS2 TM9SF1 COL6A1 UBR4 HBA1 TAGLN2 PRPF38A ARF5 MECR PRDX5 AKT2 RARS1 CDC5L EPHA2 FKBP11 FUBP1 TUBB2B GDI2 MRPS5 SERPINB5 HGS ANXA6 CPN2 VPS16 CCDC51 SF3B4 UQCRC2 LONP1 SRP68 DECR1 LAMB1 NAGK CALU ANXA1 SRSF4 NDUFB7 PRMT1 ATP6V0D1 SLC25A20 DCAKD DDOST TIMM21 BANF1 DPM1 ECE1 IVD HIC2 HSD17B11 STX12 RDH14 SET PRPF6 LDHA ELOC RPS15 ETFB SLC1A5 COX7C SLC25A3 NUP50 RAB5B CSE1L SNAP23 NDUFS4 CCT2 RAB1B MTA2 CCDC137 ITPR3 FNDC3B TBL2 MRPS22 NDUFB9 RAB10 PRAM1 HPR SNRNP70 RPS16 GPX4 NDUFA2 RPL31 VAT1 SRSF2 CYCS SSBP1 CNDP2 GRHPR RBM10 PRPF40A MAT2A FCGR3A GNA13 ARFIP1 ZMPSTE24 SERPINA7 FKBP3 NUCLEOLIN MRPL11 SQSTM1 PPT1 MARCKS FKBP8 C4BPA TMEM165 SCRIB UGGT1 SERBP1 PRXL2A PSMC2 VAPA COQ9 EIF4G1 TPT1 H1-10 MRPS30 RDH11 ITGB5 POLDIP2 ITIH2 MYH10 NCLN APOC3 ATAD2 HTATIP2 DARS1 FGB FBL AGAP3 TMEM126A RPL24 PLD3 TIMP3 ACTR2 RMDN3 MLEC GPD2 CALML3 NONO ITGAV SERPING1 TUFM RPS28 KIZ NNT SOAT1 CAV1 SFN RCN1 CAND1 LMNA PUF60 BCS1L C1S CTSD PCBP2 SLC4A4 NDUFS8 HGF HSPA5 CKB PAICS RAB1A SRSF9 IMPDH2 ADGRE5 CAPZA1 FCGBP XPO1 UPF1 ACO2 MRPL4 PTK7 EPPK1 POLR1B NFS1 SRP72 ANXA11 RAB9A MALSU1 PSMC5 NUCB1 LCLAT1 APRT DPYSL2 IDH3A ATP6V1F DPYSL3 ILKAP FLOT1 CUL2 COX17 DGLUCY MYH14 RPL34 GLIPR2 HDGFL2 CFL1 TMEM109 TXN ASPRV1 SNU13 SLC25A4 PON1 NUP98 MXRA7 ATP6V0A2 DHX15 RPLP2 STK11IP EXTL2 XXYLT1 KLC1 NT5DC2 SERPINA5 VAPB DNAJC11 NIN ATP5PO NOP56 ITM2B DDX39A PHB2 RPS6 RPL4 ILF2 QARS1 GNPAT DERL1 G6PD SF3B6 GNG12 DHRS1 MRPS2 BPNT2 SLMAP PPA2 PRDX2 CPD SRSF1 ASS1 HNRNPM SLC12A2 SETMAR MRPS14 PTPRA FAF2 CASP14 PTGIS SCAMP4 SERPINF2 FGG MAPRE2 AASS UQCR10 CDK5RAP3 TPM3 HADHB MRPL2 KARS1 SPCS2 RARS2 PDP1 GBA1 SEC11A BCAP31 TPBG LPCAT1 HACL2 PSMD13 SPICE1 NUDT21 GEN1 HSD17B4 SCFD1 NDUFS3 TCOF1 LAMTOR4 TIMMDC1 RPS29 TOR1A MRPL19 NDUFS5 P4HB NPLOC4 ACOT8 PDCD10 RPS19 LCAT COQ5 CBX3 ATP5PF DLD TMEM65 PPA1 CAPZA2 RAB22A EDC4 OSBPL8 TOMM22 NPTN EIF4A1 DAD1 FXR1 UNC45A TIMM23 SRSF10 ALYREF RPS18 MEST PABPC1 MYO1C EIF3F TOMM6 CDH2 ACAD9 FIP1L1 COX4I1 U2AF1 DNAJA3 TMEM214 RAB31 TMSB4X TRAM1 FARSB MRPL47 ELAVL1 POR IDE CD59 MYO5C HDHD5 MTHFD2 MRPL14 MTX2 ARL6IP5 XPO5 PSMD14 EXOC8 SLC25A11 DMAC1 PGK1 GNG2 MIF KTN1 UQCRB RMDN1 MRPS11 ZNF157 CCT4 STT3A AIMP2 NAPG ACTR1A GNAI2 CDCA5 GTF2I FN1 SREK1 NUP133 RPL32 MCM6 PSIP1 ACTR3 NPM3 RELB ZNF496 PRAF2 ACP2 ATP13A1 NOTCH1 CAP1 PSMD1 ATP2C1 FAM120A PSMD12 RPA3 ULK3 SF3B1 SF3A3 BAG2 AFTPH GOLPH3 EIF4H PFN1 ACBD5 MAP4 GLYR1 DBT EXOSC2 MRPL40 STX4 CHCHD3 RPS24 SMC1B DDX46 SACM1L DDX39B SNRPD1 APLP2 WDR36 RPS27 GFM2 SLC1A4 RUVBL1 ARCN1 ATP5F1D PYCR2 ELOVL5 TMEM9 ILF3 AIFM1 TMX3 MRPS15 CHP1 DYNC2H1 NDUFA5 DIABLO CTNND1 MBOAT7 TUBB2A MRPS18B GNB2 GNAI3 EMC3 MRPL23 MRPL49 TMX2 PSMD7 UGDH SERPINA1 GOSR2 RHEB SF3A1 ABCB7 ARL2 RPL26 ABCF3 MRPL24 SPRY4 MVP CAPZB PYCR1 ALDH18A1 ARL8A TMEM14C SERPINA6 LYAR DCTN1 RALA LACTB RDH13 CDHR2 RETSAT PURB SEPSECS RPS20 ERH PCYOX1 ITIH4 CNTNAP1 C9 MOSPD2 GNG5 LGALS3BP TMED2 SRSF7 DPY30 DSTN LMAN2 BLVRA RPL27 CCT3 RBM17 ACIN1 PLG SEC13 FKBP15 EPHX1 SAMM50 PPIB USP39 STOML2 SPCS3 MMP14 FAU ITGA2 RPLP1 CAT SPCS1 CDC42 PRKDC CAPRIN1 RHOA GMPPA DSP PSMD2 CLPTM1 PRPF19 STARD9 TMED10 ALDOA CCT5 DSG1 KHSRP FARSA HNRNPH2 NDUFB10 TFRC RAB3GAP1 APOL1 RPL21 REEP5 ITPR2 COPZ1 CYP20A1 CPT1A SBSN CERS2 STXBP3 CNDP1 TMX1 RANBP1 ATP6V1E1 C1QBP DNAJA1 ILK SYPL1 SNRNP27 PSME2 TOMM5 NCAPH HCCS NDUFS2 APOO RPL30 MRPS31 LGALS7 NDUFA13 NCCRP1 PRKAG1 YWHAZ ATP5F1A HSDL1 COX5A JCHAIN COPA RAB13 LARP1 VMA21 SKIC8 YIPF6 PSMA5 CKAP4 CISD1 PTPN1 NDUFV3 ANXA5 LAMTOR5 GIPC1 SYNM ELOVL1 MRPS34 GRN TUBGCP2 DDRGK1 KPNA3 KRAS GSTP1 PA2G4 VCP ACAT1 HSP90AA1 PSMC4 PRDX6 XPR1 ZC3HAV1 TM9SF2 HADHA HARS2 NDUFA7 MTFR1L PRPF4 ARF6 PXDN PON2 MRPL44 SRPRA MRPS7 BSG AHSA1 RETREG2 HMOX2 GARS1 WARS1 CUX1 M6PR CISD3 TRIM23 PIGK DYNC1H1 NDUFA8 RPS15A ARMC10 BCAS2 LRRC47 CPT2 SCAMP1 RPS27L LUC7L3 ALDH2 SLC16A1 PLS3 SLC27A1 HADH MRPS10 RPS25 MMGT1 SLC2A1 HSPD1 CP HSP90B1 ACAA1 PDHA1 MRPL13 STK39 TUBB4B HNRNPL NDUFAF2 CACYBP ATP2A2 SCP2 RAB6A BID PSMD3 LPCAT2 PCMT1 ALDH1L1 C1QA PSMC1 PTPN12 AP2A1 ASPH TEX264 SLC7A5 MFAP1 RPL5 GOLIM4 SELENOP NIPSNAP1 RPN1 RPL22 ATP5PB GART MTHFD1L HNRNPA0 PGAM5 SDF2 DSC3 LAMTOR2 MCM4 RPL10A ABHD12 DLST RHOT1 SPATA7 SLIRP PROS1 CLU SLC12A4 PIGS TSLIG3B RNF40 HSD17B10 TOR2A AP2M1 PSMD6 JUP SDF2L1 PCNA EMC7 RHOG C1R PLGRKT FH RTN4 SEC61G ALDH7A1 NUP107 CLCC1 BZW1 PARS2 ITGB6 SCAMP2 PYGB RPL7 PSTPIP2 SERINC1 DNAJA2 VPS13C SHMT2 HNRNPK C3 LAP3 CCT7 CNIH4 SPNS1 NUCB2 SEC63 UBAP2L DHX30 JAGN1 BTD PVR C4A SLC25A13 PTPN18 DECR2 TUBB4A NSF HNRNPD EIF3B UBXN1 SORCS2 SNRPA ALMS1 SDHA MSI2 FDFT1 TMUB1 CPSF6 TLN1 ATL2 SERPINH1 DHRS7B SERPINA4 DDX17 MPV17 RAE1 S100PBP LY96 ATP5PD HIGD1A GIPC2 ME2 HECTD3 RTCB NDUFAF3 FLNA ATAD3B DNAJB11 HDLBP HK1 GNAS TMED3 MCCC2 MRPL28 VAMP7 ENO1 TOP1 OSBPL3 MRPL45 RUSF1 CCDC90B SCAMP3 HNRNPF EIF4A3 ALG5 KCTD9 PPP2R1A CPSF7 TRIM21 WIF1 MATR3 AHSG YWHAQ SLC39A7 ATP5F1C HPRT1 SCN7A KHDRBS1 SERPINA3 RNF121 TOMM70 PRDX1 SUCLA2 DDX23 APMAP PRKAA1 SART1 TMEM87A FASTKD4 UQCRC1 EPRS1 HSD17B7 SERPIND1 CAD RB1CC1 MOGS NACA TCP1 STX7 TRMT10C MRPL22 TNPO1 BCLAF1 NDUFA3 MCM5 C5 G3BP1 PSMD11 CYB5R1 MPST C4B FABP5 TP53I11 CNP SLC39A14 HM13 AK2 THRAP3 CDIPT SLC25A6 B3GAT3 STOM VDAC2 CHCHD1 SCD5 LAMC1 RRBP1 ATAD1 APOD MRPL16 RPS3A SAR1A PHGDH QKI RPS21 CTSB RPL12 KIDINS220 HSDL2 NUP153 SLC35B4 RPS9 SURF4 HSPA9 B2M IDH2 CYB5R3 YWHAE FNDC3A RPL13A RHOT2 ATXN2L VAMP3 ADPGK COPE TOR1AIP2 PDIA6 GPX3 TMEM258 SRP14 CYB5B MRPL41 CLTC COPG1 MZB1 GALNT2 NCBP2 UFL1 NES MARCKSL1 CS PTRH2 SYNGR1 DPM3 TPI1 SLC27A4 IDH3G PLAA GOLGA5 GAPDH TMEM33 QTGAL CD14 SAMHD1 PCK2 AFM HNRNPUL1 RPL27A SLC25A1 CTNNA1 AKAP8L RAB18 SYVN1 CLPX HAX1 ACSL1 RINT1 CLIP4 TM9SF3 PSMD10 PRDX3 MSH2 CLTA OGDH CFI RPS13 NT5C3A RPS23 ATP6V1A ACOT9 RAB3GAP2 ITGA5 SPTAN1 LARS1
Column: jci-134-177384-s190.xlsx-Membrane_proteins-Unnamed_10

Genes (1583): PEX14 MCM4 RAB8A MRPS10 TMED4 ATP2C1 ETFA RPS17 SSR1 RAP1A KIZ SEPSECS CYB5R1 HGF SF3B6 STK11IP FGB CAND1 SSR3 RPL22 GOSR2 NONO NDUFA3 NAT10 LMAN2 KLHL13 STX10 STX7 ATL3 RFT1 SACM1L EMC10 SRSF9 RAN AARS1 TUBB4B IPO5 BCAP31 PUF60 SLC25A3 PXDN VAPB MYG1 CNIH4 RTN1 NCAPH ANXA1 SYNE2 CCAR2 NDUFB6 S100A11 CALML3 PROS1 MAP4 GALNT2 UMPS NDUFA8 HSPH1 DHRS7 XPO5 ATP13A1 CALU SNRNP70 DNAJB11 COL6A1 VDAC2 ACADVL CLPTM1 NDUFA7 APOC3 COX5A ADAR HIC2 CTNNA2 DHCR7 SFXN1 CCT5 APOL1 CCDC47 TOMM5 WDR36 CERS2 TMT1A RPS29 FCN2 ARHGAP1 PGRMC2 SFT2D3 DDX1 HP SRPRB IDE CYP51A1 GIPC1 TUBB4A WDR81 TUBB ALG2 PLEKHO2 SLC1A4 ASS1 SCAMP2 H1-10 B3GAT3 HSD17B10 SV2A SF3B4 MTHFD1 TOMM6 RPS3 RPL27 APMAP SEC31A ACTR3 ARL6IP5 DHTKD1 DHX15 PLEC GGCT ALYREF GCN1 CSE1L CD276 GART SCD SLC30A7 H4C1 AP2S1 SLC1A3 SLC39A14 RPS23 LRP1 CYCS TPR DNAJA3 PSMD10 TMEM87A PSMD8 SNRPB2 CD59 CTBP2 NDUFAF2 ABCE1 M6PR FNDC3A SPCS2 NAPG TMEM165 CLCC1 NUP85 NPEPPS PSMA5 ATP5MG RANGAP1 ACBD5 COMT IDH3B YIPF6 KLC1 PSIP1 EIF4G2 EIF3D MCCC1 RPL14 SRSF10 MCM7 HSP90AA1 LPCAT2 ALDH18A1 PSMC3 RPL26 HYOU1 CPT2 HNRNPH2 FASTKD5 SLC25A4 LMNA EDF1 MRPS9 RPL27A ALDH7A1 CLTC TUBB3 MRPS15 HSP90AB1 LAMC1 ENO1 SERPINA4 PRSS3 LONP1 SPATA7 STRA6 STX12 POR ILK SDF2 KNG1 MTX2 COXFA4 OS9 ARHGEF1 TXN TIMP3 GNA13 YWHAG A2M FSCN1 MRPL27 CARD9 EIF4A1 PPP2R1A SF3B1 OSBPL8 SUGT1 SRSF3 ARL8A AIMP2 BSCL2 SAMHD1 RPN2 ABCB8 HNRNPA0 GDI2 MRPL49 F12 CLINT1 NIPSNAP1 SLC75A1 SLC12A9 CIAO2B SLC27A1 TBL2 GAPDH SERPING1 TUBB6 RPS24 RPS14 ERGIC2 SRP9 AK1 NDUFS3 PDIA4 APOB ATP5PB ACAT1 RAB9A SDHA HRG HIGD1A SMIM20 PLAA USP10 MMS19 FAF2 HSPA9 NCCRP1 RAB10 CCT7 SNRPC SERPINA6 SLC25A13 SCYL2 LETM1 ELOVL5 TBC1D5 GOLGA5 RPL5 SLC25A25 NT5C3A AK2 PDAP1 SUCLA2 RAB5B PSMC5 RMND1 ESYT2 RAB13 NQO1 PAICS CPSF6 RHEB BNIP1 BLVRA UTS2 SNRNP40 SLC4A4 BCL2L13 PSME3 NDUFB5 TBC1D15 SEC22B COPG1 SLC7A5 ODR4 LAMTOR4 IMMT MRPS34 RNPS1 AGK C1QBP ATXN2L ITM2B PSMD6 SSNA1 ZMPSTE24 CFI SUCLG2 SERINC1 STOML2 PIGS CLPTM1L RDH13 NT5DC2 MRPS22 LARP1 DSC3 ATP6V0D1 AIFM2 TMSB4X RER1 MRPL37 PKM APP PABPC4 TAGLN2 TTYH3 DDRGK1 CDHR2 RPS3A ISOC2 TAP2 FSHR C1RL CASP14 SLC12A4 RARS1 EEF2 QKI NTPCR SLC35A4 ITPR3 TRIM4 LGALS7 XXYLT1 FGA SPECC1 SPCS1 PSMD4 ACTRT3 PIGBOS1 SRSF11 PSME1 ACSL1 SET CTBP1 NDUFA1 VAC14 NT5E GTF2I NACA IDH3G TMX3 NUCB2 NDUFA9 STARD9 CHTOP SEC13 ACTR1B DDX5 CALD1 YWHAZ TARDBP CDCA5 DNAJA2 SCAMP1 CTSB TMEM65 RAB2A B2M CPSF7 CKB PTCD3 SF3B3 TRABD YTHDF2 SPRY4 MRPS28 YBX1 PLG DHX9 SLC25A5 TJP1 ARF5 NAMPT AGT ITIH4 GOLM1 NDUFA6 COX7A2 KRAS RAB29 ARCN1 AGPAT4 TGM3 LBP HNRNPF SND1 DSTN SRSF2 RPL7A DECR2 AP2M1 PSMD1 UGGT1 ALMS1 UGDH RPL13A NDUFS1 HSPD1 MMUT TMEM14C RAB35 MMGT1 BCS1L COPE HCCS ARMC10 FBL RPS15 SNU13 GNG12 PPIA COPG2 NDUFB11 MRPL13 CNDP2 ASXL1 SLC33A1 MRPL47 L2HGDH CARS1 RPL18A PTGIS LUC7L3 DCTN1 PFKL UQCC2 RHOT1 HNRNPDL MTHFD1L SF3A1 HNRNPA3 RPL8 RANBP1 GBF1 PFKM SLC2A1 PTPRA DCTN2 NDUFS7 NDUFS4 TLN1 UBAP2L QARS1 PPOX SEC63 EPHX1 RPL18 RPN1 TXNDC5 ANXA11 ALDH1B1 MEST DHRS7B LMAN1 HPX MOSPD2 GLG1 CLPX UQCRC1 MRPL48 BZW2 CCDC90B SCAMP3 SLMAP LUC7L2 TPP1 U2AF2 CISD1 SCCPDH POLDIP3 SLC25A20 IPO4 CAPZA2 MAIP1 SNRPD1 C4BPA ATAD1 AGPS ECE1 NDUFB7 RAB3GAP1 PCK2 MTG1 EMC4 SSR4 CD44 TEX264 SLC25A1 MCM6 MYO1C NDUFA10 RPS5 GNAI2 NES SART1 ETFB MRPS21 MARCKSL1 APLP2 HINT2 HSPB1 TOMM40 NIN CRELD1 TECR HNRNPD DPY19L3 MAVS SPNS1 DECR1 GIT1 ITGA5 EIF4A3 GIT2 SKIC2 ACTN4 RAB34 ATP6V1E2 ALDH1L2 ITIH2 ARL6IP4 LSS NDUFS2 MRPL24 TMEM258 FAM162A CTPS1 PGK1 TMED2 EFTUD2 CCT3 SRP14 HSPA13 CDK1 TMEM11 CNOT1 LCLAT1 ANKRD40 ATAD3A MRPL1 ERLIN2 SPICE1 S100A6 SLC25A6 RPL28 LARS2 XRCC6 MFAP1 SQSTM1 SRRM2 G6PD FDFT1 MRPL23 PRPF4 PA2G4 PIGR CDK5RAP3 PYCR1 RTCB DNM1L PHGDH MLEC HPRT1 S100A10 NUP98 CAVIN3 EIF3B FASTKD4 FASN UBQLN1 HNRNPM KATNAL2 SNAP23 TOR4A TIMCC ACADM LAP3 XRN2 CAPNS1 KLHL18 C7 RPL32 PIGK SLC25A24 ERLEC1 PC RUVBL1 MATR3 STK39 APOD PCMT1 LDHA GPX1 H1-5 HACL2 PTK7 MRPS35 SCPEP1 YIPF3 ABCD3 ACO2 G3BP1 RALA PFKP SLC16A1 NAP1L1 PGAM5 PDIA3 ERH PDP1 VMA22 RPL35 TP53I11 JCHAIN P4HB ATP6V1A SGTA MCM5 SF3B2 TRMT10C PSMC6 RAB32 PTPN1 HAL IGF2R VDAC1 TUBGCP2 RPL10 CLIP1 RAB5C CCT4 CIRBP GPX4 CYB5R3 PLGRKT ELOVL1 GCAT HSDL2 PRDX1 TSLIG3B MYH14 TRIM23 NDUFA5 ALG11 FAM3C UCHL1 LRPPRC FCGBP MRPS25 ANXA6 HADHB TMED9 SF1 RPL6 ABCB7 TPM3 GLS ZW10 FCN3 RPS11 SRRM1 RAB27A MYH10 LAMTOR2 TMED5 NUP107 PML RDH11 SCLT1 BCAM SSBP1 RPS8 FUNDC2 NEFH CFL1 PLIN3 GARS1 CYBRD1 NIPSNAP2 ATP5PF RPS28 HACD3 ZNF496 PRRC1 C1QA TMEM123 ATP2A2 IPO7 GSTP1 PRAF2 MKKS ERAP1 GMPPA FLOT2 UPF1 RUSF1 SLC12A2 PTRH2 CNDP1 HDHD5 DCAKD CAVIN1 GNPAT DHRS1 MRPS6 NSDHL PON2 AHSA1 TRAM1 YWHAB PRDX5 MAGT1 IDH1 MVP ARG1 SRSF7 OPA1 NDUFB8 BZW1 HAX1 STAU1 MRPL38 U2AF1 C5 RALB S100A13 UBXN4 UQCRC2 ATP6V1B2 ITGB5 RPL29 GBA1 ATP5ME EMC8 GLIPR2 PDHB YWHAE RPL23A CALR BDH1 RPS15A GRAMD1A HSD17B11 CCDC51 MRPL28 RPL35A EDC4 ENDOG SNRPA SCARB2 FLNA SRP68 RAB21 ACOT7 EPHB2 MBOAT7 FIS1 YWHAQ FKBP11 BID TMEM230 RPL38 API5 HK1 GCDH GJA1 GNG2 SGPL1 KIF5B ATP6V0A2 EEF1D MRPS26 PYCR2 TM9SF2 CUX1 AFTPH ALDH16A1 AP2A1 PSMD7 RPS20 GNB2 PRMT1 EMC2 AIMP1 VCP G3BP2 GFM2 PCYOX1 HSPE1 CPN2 MTDH CNTNAP1 TOP1 EXOC8 ATP5PD GNAS HADHA DNAJC3 NDUFS8 BUB3 CTSD NBAS ACAD8 GDAP1 ATP1A1 MTX1 SUB1 CRTAC1 HSPA5 GPD2 AMBP ZC3HAV1 KCTD9 TPBG PRKAA1 COA3 CLPP MTHFD2 MRPL39 HADH ALDOA FCGR3A TPI1 RPL19 ALDH2 CAPZB COX7A2L TUFM NCLN ACAD9 DTYMK PRKAG1 RBBP4 ATP6V1F EMD SEL1L PRKCSH PSME2 HSBP1 TRIM21 EIF4H ASPH RARS2 KHSRP PACSIN3 APOA4 DYNC1H1 MRPL2 NOTCH1 NDUFB10 ARL1 RPL9 SCFD1 C3 HSPA8 COPZ1 TUBB2B RCN2 EIF3I TIMM23 TKT DERA SRPRA ELMOD2 TGOLN2 NDUFA11 TMEM33 CDC5L EARS2 SERBP1 ECH1 CALML5 TM9SF3 SFN TMEM41B SDR39U1 PTGES2 PURB TTR RPS21 RNF121 ILF2 TRMT61B TMED10 CSRP2 HNRNPUL1 MRPS27 SERPINH1 TOR2A RPL11 NFS1 FN1 DPM1 ECHDC1 RSRC2 CS C1R SYNGR1 CTSC PGRMC1 SRP19 RAE1 RTN4 RRAS PRPF8 NDUFV2 RNF40 PFN1 IGLL1 MRPS11 RHOG ABCF3 IGF2BP2 TM9SF1 PRAM1 NDUFS6 CAP1 EWSR1 CYP20A1 HMOX2 FGD6 EIF3L CUL2 MSI1 SLC35B4 DDX39B UQCRB GRN UBR4 AFG3L2 RPS25 UFL1 ARL8B GFPT1 SLC25A12 RPL7 NUP205 RPS7 ELAVL1 SKIC8 UBR5 FARSA BTF3 DPYSL3 PARS2 CAPRIN1 RPL3 ATP5PO SFXN3 SKP1 SEC61G ESYT1 RPLP2 NCBP2 NUDT21 NCEH1 STT3A TMSB10 PSMC2 CD99 SYPL1 SRRT HECTD3 CHMP6 USP35 VDAC3 SRP72 FUS CTNNB1 JUP RAB1B GGH MRC2 EIF2S1 FETUB LDAH GOLGA1 SYNM NSF LAMTOR3 STEAP3 PPA2 CBX3 POF1B SMG6 PCNA PRKDC RBM39 TOMM20 SPCS3 MRPS7 CYP27A1 DDX46 MRPL50 ERP44 HNRNPL VMP1 RPS16 VTN PON1 ARF6 MRPL46 DNAJA1 DPM3 PMPCB LIMCH1 EEF1B2 RPL34 VCL APOL2 PCBP2 HNRNPK TF ACP2 RPL4 NUP93 NINJ1 GRSF1 PSMC1 HMGB1 DAD1 AFM NAPA ZNF157 REEP5 IMPDH2 BANF1 HGS TRIM29 RELB RBM14 CAPZA1 C1QC ICAM1 XPO1 ACADSB CAD SREK1 FLNC DDX21 CLU COX20 ACSL3 NPM3 CFH DLD LRP4 FOXRED1 NUP62 GRHPR GNAI3 NDUFS5 ALG5 SLC39A7 PKP1 RAB22A EMC1 MYH9 SLC25A46 FIP1L1 MRPL4 CP DAP3 MRPS5 RMDN1 COX7C ARL2 ACOT9 SMC1B FAU NUP54 RINT1 HDGFL2 TCP1 FUBP3 NDUFA13 BAG2 C8G TMEM126A CLTA NPTN ATP5F1C GPLD1 MGAT2 HSDL1 ALDH3A2 XRCC5 HSP90B1 MDH2 ITGA2 MYL6 KPNB1 CCT6A SELENOP FGG IGF2BP3 NUFIP2 CCT2 MSI2 SEC11A HDLBP RAB1A RPL31 LAMTOR1 VPS13C RRBP1 ITGB6 PSMD3 BSG NRN1L ACTR1A YKT6 RPL36 APOA2 TMX1 FLOT1 SF3B5 COPB1 ITIH1 COX6C NDUFB9 PRPF6 VMA21 AGPAT1 RPL37A SEC61B LDHB IDH3A DCBLD2 CCT8 NUP160 SRSF5 MRPL19 NDUFA2 RHOA TOR1B LAMTOR5 PRXL2A OAT ALDH1L1 DERL2 NNT TCOF1 FARSB TRIM28 USO1 CDC42 DLAT EIF3F MRPL58 WARS1 MRPL57 GNAQ MRPS23 TMEM109 MRPS2 COX6A1 HNRNPAB ERGIC3 SDF2L1 PARK7 C4A ARGLU1 APOA1 MRPL45 ITPR1 ECPAS RETSAT NME1 HSD17B4 TNPO1 PRKAR2A MRPS18B COX17 STX4 ASPRV1 NUP35 PRPF38A GNG5 TOMM22 LGALS3 CYB5A RBM3 MOGS CLPB TPT1 PALS2 PSMD13 DNAJC13 GNG10 LARS1 SCP2 MCU SLC27A4 TIMM44 ADGRE5 LGALS1 DDOST GALE OGDH CANX SCRIB PNPLA6 PPP1R17 FADS2 SAE1 PABPC1 SKA2 COQ9 CPT1A DNAAF5 SRSF6 KCMF1 SRSF1 RB1CC1 MRPL22 CEP120 AUP1 COPA NDUFAF3 UQCR10 MSH2 AIFM1 GET3 SNRNP27 TBC1D23 MROH2A AASS ATP5MK IDH2 SNRPD3 RTN4IP1 SHMT2 RCN1 REG3A GFAP MYO5C HBA1 RACK1 SLC30A9 TOR1AIP2 COQ5 CYBC1 MYOF SRSF4 CYC1 PRDX6 CYB5B OCIAD1 U2SURP MRPL14 SPTLC1 RAB3GAP2 OCIAD2 PDF RPL15 HARS2 FABP5 MTFR1L CRYM DES DDX39A COX4I1 MRPL11 SDHB STT3B ATP5F1D ATAD2 NDUFB1 ACOT8 SERPINA1 SNRNP200 CHP1 ELOB RTRAF EPPK1 RAB12 TPD52L2 NDUFB4 SNRPF EIF2S2 PDHX RAB31 DDX23 TMUB1 ATXN10 TRA2B DHX30 NPM1 SRP54 JAGN1 AGPAT3 ARFIP1 RPA3 RPS18 STRAP DSC1 MRPS14 FUBP1 HSD17B12 RPL13 UNC45A CAV1 DPY30 C9 LRTM3 DARS1 NDUFA12 HM13 IARS1 DSP SLC1A5 AHNAK TMED3 FLAD1 SURF4 MMP14 MRPL15 RAB6A CTNNA1 RPL30 TMX2 VAT1 GOLPH3 RPS6 PRPF31 FKBP3 ZNF207 RPL10A TRAP1 MRPS30 UQCRQ CTNND1 TOMM70 OSBPL1A ATL2 EMC3 RPS27 PEX3 RAB14 FNDC3B FKBP8 GSTK1 HNRNPR RNH1 ARFIP2 CFB RPLP1 POLDIP2 DDX17 FKBP15 ABCF1 RPS13 KTN1 ILF3 EEF1G MRPL16 COPB2 OSGEPL1 MRPS31 VIM MARS1 PCBP1 TAP1 MRPL3 MIA3 F2 GOSR1 EPHA2 ASNS SARNP PVR TMEM263 ARHGAP29 QSOX2 MRPL18 DLST MRPL54 FXR1 GANAB ITIH3 NUCB1 RPL23 RRAS2 ACOX3 ERLIN1 MXRA7 RBM17 C4B PSMD12 NUP153 DIABLO LPCAT1 FAM120A RANBP2 SCAMP4 GPX3 MPV17 PRDX3 CAT IARS2 ATP6V1E1 SYNCRIP SLC3A2 FMNL1 TMEM205 VPS35 PGLYRP2 UFSP2 ATP1B3 APOE SCD5 TFRC PYGB MARCKS SF3A3 ACAD10 LRRC59 ELOC CCDC137 RPS9 RPS2 NUCLEOLIN PKD2 SNX8 BCLAF1 RPL12 TOR1A TMEM43 NDUFAF4 OXCT1 SBSN SFPQ SERPINA5 SERPINA3 RPS12 VAPA GIPC2 MTCH2 ATAD3B PSMD14 PLD3 CDH2 PDHA1 MRPL44 LAMB1 PRPF38B VPS16 NOLC1 PSMC4 PLIN2 SERPIND1 SLIRP CNP PPP4R4 TRIM27 SLC4A7 TIMM50 PLOD3 RPS19 PHB2 TOR1AIP1 MRPL41 HNRNPA2B1 PSMD5 PRPF19 RAB18 COX5B ATP5F1A HNRNPH1 ALG1 NUP133 PTBP1 C1QB CPD EIF3J EMC7 THRAP3 ULK3 CCDC9B MTA2 PRP4K ECHS1 RUVBL2 NUP155 PRDX2 KARS1 C8B A1BG ITGAV ACTR2 HPR RPL24 RAB5A ERGIC1 TMED1 NDUFV1 TM9SF4 MCCC2 PDIA6 ATP5F1B YBX3 EIF4G1 KHDRBS1 RETREG2 RAB7A PSMD11 ITPR2 PPIB SERPINB5 NDUFV3 EDEM3 AHSG RDH14 VSNL1 RBM25 LNPK COQ6 SAR1A HNRNPU APRT CDIPT CKAP4 IVD ACAA1 ANXA5 NOP58 ARF4 TUBB2A SLC25A11 PPT1 MRPL40 MIF C1S UBE2J1 ORMDL3 GNA11 SERPINF2 COLGALT1 RPL21 APOO VAMP3 PSMD2 SYVN1 MRPL12 STXBP3 LGALS3BP ATP2B1 CHCHD3 MCM3 PLS3 EPRS1 RHOT2 DSG1 ITGB1 SEPTIN2 IQGAP1 DPYSL2 EIF3G VAMP7 STOM TMEM214
Column: jci-134-177384-s190.xlsx-Membrane_proteins-Unnamed_15

Paper: PMC11473152 (part 3 of 4)
